Paper: PMC6607928
Gene lists read by software from the paper's tables and supplementary files (Rummagene). Names were converted to human gene symbols, whatever the organism studied; row order is not kept.

Column: iovs-60-07-32_file_S11.xlsx-EnrichedE14_5cones-human_gene_ortholog
Caption: of the non-cone clusters at E18 produced 198 NRL-independent cone-enriched genes (Figs. 6A, 6B; **Supplementary File S11**)  Click here for additional data file
Genes (866): OTUB2, GLCCI1, HSPE1-MOB4, DDB1, DNAJC12, EHD1, NCKAP5, WBP2, ZC3H14, DDX5, TTC8, NTN3, ATP6V1B2, CTH, CBR1, KMT2E, TBC1D17, KTN1, CD59, TRA2A, SAFB, AFF4, AKAP8L, ERCC3, GAMT, EZH2, PRNP, RNF11, ABHD14B, SNX10, NUMBL, FMNL2, PGS1, PCMTD2, RHOBTB1, IAH1, APP, FBRSL1, HCN1, RING1, STK25, CHCHD5, GPR162, YIPF3, ATF4, KCND3, SMIM14, TSPAN31, N4BP2L2, CDKN1A, DDRGK1, CIRSR, HSBP1L1, SMPD2, ZNF428, NDUFA6, NPEPPS, ADRB1, GPX4, RIPPLY3, RTN3, CHGB, PCP2, VEZF1, AMOTL2, DNPEP, VPS50, GRINA, IVD, HAGH, OTX2, WDR45, KDM5A, ATP6V0A1, SLC48A1, PJA2, PTOV1, C5orf34, RASSF8, ANKRD12, GNGT2, TSPAN7, PLPPR2, KCNC1, LEMD2, CTSF, MAK, GSK3B, MAGED1, RABEPK, RTN4RL1, TIMM50, PPM1D, H1-2, TRAK2, BTG1, RAB3D, CHMP2A, TAMALIN, ATP6V0B, MBNL2, BEND5, CAMK1G, GLT8D1, DACH1, HAP1, THOC2, PLD3, NTM, CACNA2D4, USE1, TXNIP, MKRN1, CCDC47, SAMD11, SLC25A33, CCDC136, EML5, APLP2, SRSF1, BLCAP, THRB, EBF1, TPR, SMARCD2, RGR, EPHA5, MGST3, REEP6, CBFA2T2, ABCA4, DDAH2, BCL2L1, ADK, LRPAP1, CCNT2, SIRT2, TRRAP, CD63, DLC1, H2AC25, LRP1B, TXNDC5, MTHFD2, NARS1, ACAD10, GLMP, PCDH15, ENO2, CHRNB4, ASNS, TCF12, GPR180, CPLX2, PPP3CA, RXRG, ZRANB1, SLC38A3, UBL3, ZBTB20, APBB1, BBS4, GCLM, FHOD3, FAM8A1, TLE1, CUL4A, CROCC, UBB, NECAP1, NDRG3, CLN6, RET, TSHZ2, EFNB1, ALG2, RPL27, CHD7, YARS1, SPCS2, MAP2, EIF1, PRDM1, MFAP4, DYNC2LI1, CHGA, WSB1, RNASEL, CCDC126, GLIPR2, NDFIP1, SQSTM1, HDAC5, PCLO, TNRC6A, NXNL2, TET3, KLHL1, PID1, SERINC5, RYR2, EIF2S3B, MEIS2, ST13, CCDC28B, SLTM, PLCD1, RAB24, GABARAP, RSRP1, GPI, NRTN, HIVEP2, RCAN1, SRRM4, CERKL, RSRC2, ZFR, ALDH3A2, TCN2, PDE6C, ST6GALNAC5, DUSP5, LIMCH1, PPFIA2, ROBO2, ZDHHC2, CRAMP1, ZSCAN26, CCNDBP1, EXOC7, IMPDH1, DYNC1LI1, CHAC1, QSOX1, FRYL, TMED4, UNC80, ATP1B2, CHRNA3, AP3B2, GABARAPL2, COG1, CLPTM1, TMEM145, CDC42EP3, RAX, CEP290, DAPK3, ASAH1, PIK3IP1, LENG8, TRAPPC2L, ACADVL, CARD19, BCAT1, TRIP12, ARAF, LHX3, ARHGAP31, ATXN7L3B, RAB14, MAT2A, ATXN2L, OGT, DMXL2, INTS10, SPOP, UBAP1L, INPP5K, ADIPOR1, TONSL, PHPT1, LRRC4, AHCYL2, KCNE5, KANSL1L, OTOP3, KLC3, YPEL5, GDI1, TMEM243, AGPAT3, ZFTRAF1, TMEM176B, SVIP, CCL27, AK8, NAP1L1, ONECUT2, RUNX2, GLRX, BAZ2B, ARL14EP, DNM1, TRHDE, TMEM158, TP53I11, PNCK, SMPD1, MTFR1L, PPP1CC, UBXN4, NDUFB5, ATF5, GLO1, PHGDH, GNPTG, SLC7A5, SEMA3F, SLC2A8, KLHDC8B, TVP23C, TECPR1, PHIP, PPM1H, UFSP2, KMT2D, PSAP, ANK3, MEF2D, EPRS1, SNRNP70, ZDHHC16, SYP, MAF1, CBX6, OSER1, LAPTM4B, STX3, CCNG2, RUNDC3A, GALT, GNAT2, DDIT4, LUC7L3, PODXL, TTC14, JUND, FFAR4, ACAA1, CDKN1C, DLL3, NDRG1, ABHD17A, GIGYF1, AKAP9, TTC3, CFAP68, GPATCH8, HBP1, GPT2, ELOVL2, ATP6V1A, DGKD, RELN, CRX, SLC27A3, MMD2, CTSB, TMEM200C, CEBPB, FAM9B, CHIC2, DCTN1, TPD52, TOX3, POP5, PNRC1, SAMSN1, ZFAND6, EIF4EBP1, NAPA, BTBD9, SV2B, MMD, RBBP6, AGO4, LYPD1, ANO5, RBM4B, DALRD3, RRAGA, SERINC3, SLC1A5, VAMP2, LDHA, IGSF9, PDCD4, PARD6B, CD81, DCAF8, PAQR4, C12orf57, PTPRS, ZNF365, RABAC1, LUC7L, SEC62, GRM4, GDPD5, RRP1, TULP1, COG7, MSI1, UNCX, TM2D2, PNISR, RCOR2, TSC1, FABP7, CNTN1, ENC1, SDF2, NFIB, SPINT1, ATP6AP2, FTH1, PCBP3, ADD3, LCORL, SATB1, MRPL4, CNRIP1, PIAS3, RNF167, EEF2, IRX5, RBM5, EIF3C, TECR, SLC22A17, KRIT1, TPRG1L, BFAR, TAFA2, CLK4, HSPA4L, PREX2, BTG2, PEG3, PHF10, SON, ABTB1, KDM5B, NDUFV3, GOLM2, SHISA2, PHF1, PGC, LRTM2, B4GALT4, IMPG2, UBE2B, SSBP3, CMTR1, NSF, DTX3, ARID5B, PDLIM7, PPEF2, ATP6V0D1, MRPL49, MBD6, AMFR, AIPL1, RORA, BTBD17, ZNF385B, PAIP1, MARF1, SPSB2, COL16A1, EPHA8, LRP11, RNF220, RBFOX1, GALNT13, SOD2, FZD2, TMEM230, RPS27, KLHL24, YIPF4, TTC19, NPEPL1, ATG13, MXD4, UBXN1, DUSP26, CEBPG, TOB2, PCK2, ACRBP, FBXL6, PIAS1, SHMT2, RBM39, HP1BP3, PHF21B, NAB1, KLF10, SLC1A4, RGL3, CDHR1, TP53INP2, HAX1, CACFD1, ARGLU1, ELOVL4, CAMK2B, ITFG2, PJA1, ATP1A3, BIN1, UBALD2, CSAD, SSBP2, FAM114A2, FIBP, TRIB3, RASGEF1B, PACSIN1, PHF23, FYCO1, CLCN3, CCPG1, ZNF385A, LMAN2L, LARS1, TRAFD1, RASA2, P3H3, KDM4A, RD3, ROGDI, DOC2B, GSE1, VPS37A, TMEM147, FAHD2A, YIF1A, LY6E, H3-3B, MAB21L1, RBP3, MDGA1, TMEM176A, SLC7A3, GPM6A, HYPK, ACVR2B, SARAF, SOCS3, EGFLAM, NEUROD4, PURA, JAM2, PLXNB2, DDX17, ZFP36L2, CLTB, SLC3A2, GFRA1, SHROOM2, UNC45A, IGSF21, CITED2, RBP4, TMEM50A, RPRM, LINGO3, USP19, SLC19A1, CELF3, GHITM, RCHY1, KLHL5, TMA7, LMO4, VPS37B, SPOCK2, SUPT4H1, PYCR1, TCERG1L, CUEDC1, MICU1, MT-CO1, SNRK, MAGI2, RPGRIP1, KIF19, CCNL1, FAM53B, CHKB, WAC, ERGIC3, SDHA, LPCAT1, NKIRAS2, LGMN, CSRNP3, LTAP1, ARID4B, GDAP1L1, SLC17A6, NRSN1, ATP13A2, PRXL2B, ARL15, PSAT1, IARS1, DYNLL2, CADM3, TCP11L2, NRL, ITCH, ZNF226, NBEA, SNAP25, ATRX, CNGA3, LYPLA1, SIAH2, DBN1, CLDN34, SLC38A1, IER3, ZNF536, NAAA, QSER1, KIAA1191, TMEM59, BSDC1, APOE, ACKR1, PARVB, TMEM132E, EIF2AK3, PRTG, KDM6B, PCP4, NADK2, MAU2, REM2, WDTC1, CELF4, NPDC1, CPLX3, CDK2AP2, MTHFR, MIMS2, ING4, UBXN6, ECE1, PPOX, PLEKHB1, ASCC1, TARS1, RHPN1, EIF2S2, SAT2, CLASP2, FGD4, CALD1, DMD, RPL35, PDC, INSM1, WSCD1, ISLR2, SGIP1, AARS1, MAPRE3, WDR6, C1QL3, ANKRD33B, MCC, SHISA4, PIGT, CLMB, PLEKHA5, FAM204A, VCP, PINK1, SPPL2B, ABCG1, PODXL2, GAA, BTRC, DENND6B, NCBP3, KCTD10, NRIP1, DIPK1A, MATR3, GABRB3, TMEM9, L3HYPDH, TXNDC15, PIGP, SATB2, AIG1, DPYSL3, NLK, ZNF444, OXA1L, SLC24A5, MAP1LC3B2, PDCD7, UNC119, HIGD2A, UQCC3, KANK1, LMBR1L, RREB1, OSBPL2, TRPS1, PIK3R1, NCSTN, HSPA12A, ZNF579, DNAJC7, PNPLA3, DUSP8, SRSF5, ANTKMT, SLITRK6, CFAP251, IP6K1, GNGT1, IP6K2, CXXC4, ORMDL3, PNN, TIGD2, ZMYM5, CLK1, CTSA, UBN2, FBXO9, EBPL, CTBP2, GTPBP2, NEDD4, ACLY, CCS, CNPPD1, TIA1, ALDH18A1, FBXW9, ATRAID, RRAGD, MXRA8, JUN, ISL2, ATP6AP1, LHX4, CLSTN1, MTMR6, LURAP1L, THSD7A, DCDC2, DNAI1, KLF4, SLC6A6, GTF2IRD1, PROM1, CCDC107, PPP1R10, AMPD2, TMCC3, CALCOCO1, GNB3, FBXL20, CIRBP, PSMC2, HEXA, PCBP4, TRIB2, NISCH, HERPUD1, CHCHD10, CADM2, BIRC2, TMX1, HSPA9, YPEL3, ELAVL2, MAP1B, SLC1A2, OS9, PDK2, CCNL2, HARBI1, CERS4, BAZ2A, MADD, ANAPC16, SERINC1, STAM, ARID3B, NDFIP2, NIPBL, CACNA1H, TNRC6B, MXI1, CRTAC1, ZNF787, SCG3, BNIP3L, EPB41L5, NBR1, HAUS7, NEUROD1, MRPS35, IFT20, UROD, RGL2, STK40, PGM1, GOLIM4, INTU, ENHO, SCP2, SESN1, HSD17B8, IGSF11, DST, KCNAB1, SESN2, UPF3B, RTKN2, IRX6, NREP, CARS1, PRKAB1, ATF3, AMER2, STX5, STRA6, CABP1, PTBP2, RBM24, LDB2, TMEM215, CNGB3, MPDU1, MED27, ACOX1, NKTR, WSCD2, LGALSL, MAP1LC3A, TRAPPC6A, EIF4A2, PCYT2, PIP5K1A, ACBD6, GNAI3, TTYH2, SEZ6, POLB, DDIT3, GNPDA2, PIGK

Column: iovs-60-07-32_file_S11.xlsx-EnrichedE14_5cones-earlyfoetal; iovs-60-07-32_file_S3.xlsx-SigDE_Comp_GFP_vsGFP-_LHX4GFP-earlyfoetal
Caption: of the non-cone clusters at E18 produced 198 NRL-independent cone-enriched genes (Figs. 6A, 6B; **Supplementary File S11**)  Click here for additional data file
Genes (165): CRX, SV2B, RORA, RTN4RL1, RASSF8, CAMK2B, SLC38A1, CNGA3, UBL3, CPLX2, RABEPK, IMPDH1, CHCHD10, TPRG1L, SRRM4, PACSIN1, RHOBTB1, TPD52, AIPL1, ACLY, ABCG1, IMPG2, BAZ2B, NCKAP5, ABCA4, PCLO, KLF10, WDTC1, CACNA2D4, CLMB, ENO2, PRNP, BCL2L1, TRAK2, PAQR4, SLC6A6, GNGT2, PLEKHA5, CHGA, PNPLA3, ISL2, CHRNB4, NLK, ELOVL4, UNC119, CDHR1, TTC8, SGIP1, NEUROD1, RPGRIP1, MAP2, DUSP8, RBP4, AMER2, GSE1, ZNF385A, UBXN6, GRM4, PARVB, CNGB3, COL16A1, LAPTM4B, TET3, DPYSL3, CCDC126, GDPD5, MAP1B, NSF, SCG3, CHGB, TP53INP2, BBS4, JAM2, PDE6C, RNF11, DNM1, RXRG, LHX3, TECPR1, RREB1, DOC2B, ROBO2, ATP1A3, SYP, RCAN1, TULP1, MMD2, EGFLAM, TCN2, PNCK, NPDC1, DMD, CNTN1, SEMA3F, TIGD2, CLCN3, CHRNA3, PDC, UBAP1L, AGPAT3, HYPK, THSD7A, STX3, APOE, EPB41L5, THRB, FBRSL1, FHOD3, RBP3, EML5, CLSTN1, BIN1, LINGO3, TRHDE, NISCH, SLC38A3, CERS4, GNB3, BTRC, LGALSL, PROM1, SLITRK6, NDRG3, CADM2, PPFIA2, CLN6, MADD, TSPAN7, C1QL3, WSCD1, SLC1A2, DST, MEF2D, KMT2D, MEIS2, SEZ6, UNC80, PCBP4, DUSP26, LPCAT1, MAK, AMPD2, LMO4, ZDHHC2, RD3, PARD6B, HSBP1L1, PLEKHB1, NTM, GNAT2, GPR180, VPS37B, AKAP9, PCBP3, CACNA1H, MCC, CLTB, TTC3, HCN1, DUSP5, IGSF21, ELOVL2, CUEDC1, SNAP25, GRINA

Column: iovs-60-07-32_file_S11.xlsx-EnrichedE14_5cones-earlyvlate
Caption: of the non-cone clusters at E18 produced 198 NRL-independent cone-enriched genes (Figs. 6A, 6B; **Supplementary File S11**)  Click here for additional data file
Genes (15): FMNL2, HSPA12A, MXRA8, AMER2, LMO4, PHF23, CPLX2, DDIT4, DLL3, MFAP4, ZFP36L2, PEG3, ISLR2, COL16A1, NNAT

Column: iovs-60-07-32_file_S11.xlsx-EnrichedE14_5cones-latefoetal
Caption: of the non-cone clusters at E18 produced 198 NRL-independent cone-enriched genes (Figs. 6A, 6B; **Supplementary File S11**)  Click here for additional data file
Genes (217): CACFD1, IMPDH1, RNF11, PROM1, LMO4, CLTB, MAK, AKAP9, ELOVL4, SEMA3F, WDTC1, MEF2D, ATP1B2, IMPG2, ATRX, PODXL, WBP2, SLC38A1, EPRS1, THSD7A, HAGH, EPHA8, EML5, PACSIN1, MADD, SRRM4, BIN1, JAM2, TECPR1, BCL2L1, ACLY, DMD, TOB2, EGFLAM, UBXN6, CMTR1, GRINA, TBC1D24, KDM5B, EPB41L5, CERKL, AGPAT3, RGL2, SYS1, GALNT13, PPP1R10, SYP, CNGB3, SLITRK6, INPP5K, TTC8, SCG3, GABRB3, NPDC1, AIPL1, PLEKHB1, AK8, BAZ2A, PAQR4, CHGB, SLC7A5, FYCO1, RAX, GDI1, ABCA4, DCTN1, AARS1, STRA6, OTUB2, SLC6A6, TCN2, NEDD4, RBP3, BTRC, NRTN, GDPD5, DUSP8, HDAC5, CLASP2, DUSP26, DOC2B, LHX3, MTHFR, CUEDC1, GNB3, CRX, CNGA3, STX3, RORA, DCAF8, SLC38A3, DST, CACNA2D4, PNCK, PLEKHA5, LPCAT1, SHROOM2, CLSTN1, ARID3B, MAP2, THRB, CADM2, SNAP25, PDE6C, FBXO9, SV2B, ELOVL2, RD3, RCAN1, ZRANB1, RHOBTB1, GSE1, PCLO, CTBP2, IGSF11, MTMR6, DMXL2, ATP6V1A, CHCHD10, ATP6V0A1, MAP1B, UNC119, GNAT2, PARVB, NXNL2, CACNA1H, NDRG3, PPFIA2, PRTG, MMD2, IARS1, LAPTM4B, TPD52, ADD3, DGKD, KLHDC8B, TRAK2, ROGDI, ATP6AP1, PCBP4, IGSF21, RXRG, NPEPPS, USP19, DENND6B, NECTIN1, VCP, RTN4RL1, ATP1A3, CELF3, NPEPL1, SEZ6, DPYSL3, ATP13A2, TLE1, DTX3, NECAP1, PTMS, NISCH, WSCD1, RAB14, IGSF9, CUL4A, LYPLA1, AMPD2, FHOD3, CHRNA3, PCMTD2, MAPRE3, NBR1, NCKAP5, DDB1, PIAS3, ZDHHC2, CDHR1, SLC1A4, MCC, UBAP1L, BBS4, PODXL2, CHGA, TTC3, PCBP3, GPR180, LGALSL, NTM, NAPA, VPS37A, NSF, RBP4, SGIP1, CLCN3, GNGT2, ISL2, PINK1, ATP6V1B2, CHRNB4, ENO2, DNM1, PARD6B, ROBO2, CNTN1, NDFIP1, ABCG1, DUSP5, HIVEP2, RPGRIP1, FBRSL1, ATXN7L3B, LGMN, TSPAN7, KANK1, RHPN1, LINGO3, SLC1A2, RRAGD, HCN1

Column: iovs-60-07-32_file_S11.xlsx-no_change_NRL_mutants-human_gene_ortholog
Caption: of the non-cone clusters at E18 produced 198 NRL-independent cone-enriched genes (Figs. 6A, 6B; **Supplementary File S11**)  Click here for additional data file
Genes (223): CARD19, KLHDC8B, GOLM2, UBAP1L, EXOC7, ANK3, CSAD, HAX1, GFRA1, TCERG1L, PNISR, TSPAN31, ASAH1, LRP11, DLL3, RBFOX1, MICU1, ALDH18A1, WDR6, SLC7A5, RGR, IRX6, UQCC3, EIF2AK3, SLC1A4, GRINA, TMEM215, TRA2A, LRP1B, CEBPG, SLC17A6, FAM9B, SLC3A2, PIK3IP1, RPS27, ATF5, MRPL4, BAZ2A, CEBPB, APBB1, RRAGA, KRIT1, KMT2E, IRX5, OTUB2, UNCX, NARS1, RELN, ASNS, YPEL5, VPS50, TMEM132E, SATB2, IGSF21, CHAC1, AMER2, KLF4, ANO5, ABCG1, TRIB3, CAMK1G, SNX10, FAM8A1, FBXL6, INSM1, SLC1A5, CDC42EP3, ATF3, RAB24, ELAVL2, SHMT2, RSRP1, C1QL3, RUNX2, ATXN7L3B, VPS37B, BIRC2, RRAGD, SLC27A3, DBN1, P3H3, PCP2, RBM24, TMEM200C, LCORL, CD63, GLMP, RASGEF1B, GRM4, LHX3, TRIB2, UNC45A, DDIT4, PHF10, PSAT1, ERCC3, KMT2D, REM2, PIAS1, EIF2S2, TARS1, NCBP3, RASSF8, ADK, SERINC5, PCP4, GLRX, DDAH2, ZNF536, TRAPPC2L, HEXA, EIF1, SARAF, ARL14EP, IARS1, NEUROD4, DIPK1A, CDKN1A, NRIP1, MRPS35, LARS1, MMD2, BTG1, EHD1, PURA, LINGO3, RPL27, TP53I11, GAMT, DACH1, ABTB1, EPB41L5, THRB, UBXN1, YARS1, SLC24A5, PHGDH, COL16A1, SLC25A33, USP19, CEP290, MFAP4, LEMD2, TRPS1, AARS1, VEZF1, IER3, HAUS7, TXNIP, PLPPR2, VPS37A, TAMALIN, PID1, FIBP, SESN1, CLASP2, KCNC1, GDPD5, MTHFD2, ISLR2, CRTAC1, RPRM, SLC7A3, FAM204A, OSER1, CTH, NDFIP2, RET, NADK2, RAX, ZDHHC16, FZD2, PLCD1, TMEM243, ARL15, NRSN1, DALRD3, DUSP5, RORA, EPRS1, IAH1, AKAP9, EFNB1, GLIPR2, ACKR1, AGO4, HSPA9, SPOCK2, PTBP2, PPM1H, PREX2, HERPUD1, PYCR1, CELF4, GCLM, KCNE5, TOB2, BTBD9, ST13, CARS1, TAFA2, YIPF4, CLDN34, EIF3C, TOX3, TIGD2, PJA2, TCF12, FBRSL1, CMTR1, GPM6A, KCTD10, AK8, QSER1, EIF2S3B, PCK2, GPT2, SLC22A17, TCN2, SPCS2, EBF1, PPP3CA, EIF4EBP1

Column: iovs-60-07-32_file_S11.xlsx-no_change_NRL_mutants-earlyfoetal
Caption: of the non-cone clusters at E18 produced 198 NRL-independent cone-enriched genes (Figs. 6A, 6B; **Supplementary File S11**)  Click here for additional data file
Genes (23): AMER2, TCN2, GRM4, UBAP1L, C1QL3, MMD2, KMT2D, GDPD5, VPS37B, LINGO3, TIGD2, RORA, RASSF8, FBRSL1, EPB41L5, COL16A1, ABCG1, AKAP9, LHX3, IGSF21, THRB, GRINA, DUSP5

Column: iovs-60-07-32_file_S11.xlsx-no_change_NRL_mutants-earlyvlate
Caption: of the non-cone clusters at E18 produced 198 NRL-independent cone-enriched genes (Figs. 6A, 6B; **Supplementary File S11**)  Click here for additional data file
Genes (6): MFAP4, DLL3, ISLR2, COL16A1, DDIT4, AMER2

Column: iovs-60-07-32_file_S11.xlsx-no_change_NRL_mutants-latefoetal
Caption: of the non-cone clusters at E18 produced 198 NRL-independent cone-enriched genes (Figs. 6A, 6B; **Supplementary File S11**)  Click here for additional data file
Genes (33): CLASP2, BAZ2A, USP19, IARS1, CMTR1, GDPD5, KLHDC8B, VPS37A, TCN2, RAX, LHX3, EPRS1, OTUB2, RORA, IGSF21, UBAP1L, PTMS, TOB2, GRINA, RRAGD, FBRSL1, LINGO3, AKAP9, MMD2, THRB, SLC1A4, AK8, DUSP5, ATXN7L3B, ABCG1, EPB41L5, SLC7A5, AARS1

Column: iovs-60-07-32_file_S11.xlsx-FinalList-NotinE18PR_excptcones-human_gene_ortholog
Caption: of the non-cone clusters at E18 produced 198 NRL-independent cone-enriched genes (Figs. 6A, 6B; **Supplementary File S11**)  Click here for additional data file
Genes (168): CLASP2, SNX10, EIF2S3B, RPRM, LEMD2, SLC7A5, SPOCK2, TSPAN31, CD63, LRP1B, EFNB1, GRM4, P3H3, AKAP9, YARS1, NRIP1, LINGO3, PREX2, CEP290, TCF12, HEXA, CDKN1A, UNC45A, HAX1, UBAP1L, OSER1, DBN1, ANO5, RORA, OTUB2, AARS1, LRP11, HERPUD1, NRSN1, UBXN1, VPS37A, NADK2, NARS1, THRB, LHX3, RAB24, SLC1A5, GOLM2, RRAGD, FAM8A1, IAH1, AGO4, KRIT1, ELAVL2, FIBP, PCP4, PYCR1, ASAH1, CARS1, PLPPR2, EHD1, CARD19, KLF4, CLDN34, ADK, ATF3, EIF4EBP1, CSAD, ARL14EP, PURA, ATF5, RPL27, RELN, IER3, KMT2D, ALDH18A1, SLC24A5, CRTAC1, USP19, TAMALIN, RBM24, SLC3A2, PIAS1, TCN2, FBRSL1, CDC42EP3, SLC27A3, RET, GLIPR2, IRX6, EIF1, GLMP, C1QL3, KCNC1, PPM1H, SARAF, TMEM215, RBFOX1, PHF10, DIPK1A, SLC17A6, CELF4, CEBPB, HSPA9, ANK3, CTH, CAMK1G, CMTR1, RASSF8, EBF1, UNCX, TCERG1L, TMEM243, GPT2, HAUS7, PPP3CA, SLC22A17, IARS1, SERINC5, NCBP3, IRX5, MRPS35, TRPS1, EIF3C, KLHDC8B, AK8, RASGEF1B, SATB2, COL16A1, GCLM, RPS27, EPRS1, EIF2AK3, SLC1A4, ISLR2, BIRC2, FZD2, CEBPG, PHGDH, RUNX2, TRIB3, PTBP2, MTHFD2, SHMT2, PCK2, TAFA2, DALRD3, ASNS, FAM9B, RGR, PNISR, GFRA1, TRA2A, MRPL4, ERCC3, SPCS2, EIF2S2, MMD2, VPS50, FAM204A, LARS1, ARL15, FBXL6, TMEM132E, EXOC7, QSER1, DUSP5, TOX3, ZNF536, SLC7A3, CHAC1, TARS1, REM2

Column: iovs-60-07-32_file_S11.xlsx-FinalList-NotinE18PR_excptcones-earlyfoetal
Caption: of the non-cone clusters at E18 produced 198 NRL-independent cone-enriched genes (Figs. 6A, 6B; **Supplementary File S11**)  Click here for additional data file
Genes (15): COL16A1, MMD2, RORA, KMT2D, RASSF8, LHX3, FBRSL1, AKAP9, DUSP5, GRM4, LINGO3, TCN2, THRB, UBAP1L, C1QL3

Column: iovs-60-07-32_file_S11.xlsx-FinalList-NotinE18PR_excptcones-latefoetal
Caption: of the non-cone clusters at E18 produced 198 NRL-independent cone-enriched genes (Figs. 6A, 6B; **Supplementary File S11**)  Click here for additional data file
Genes (23): AARS1, CLASP2, LHX3, LINGO3, USP19, RRAGD, SLC1A4, FBRSL1, CMTR1, IARS1, KLHDC8B, AK8, SLC7A5, EPRS1, AKAP9, TCN2, VPS37A, UBAP1L, MMD2, THRB, DUSP5, OTUB2, RORA

Column: iovs-60-07-32_file_S3.xlsx-SigDE_Cone2_LHX4GFP-human_gene
Caption: to the genes obtained in the analysis from this paper and are detailed in **Supplementary Files S3**  Click here for additional data file
Genes (48): SHMT2, ATF3, MTHFD2, SLC1A5, PCK2, PYCR1, SLC3A2, YARS1, CDKN1A, ISLR2, CHAC1, ATF5, TARS1, CEBPB, EIF2S2, GPT2, EIF4EBP1, EIF3C, EIF2AK3, SLC7A3, CEBPG, PHF10, HERPUD1, PSAT1, SLC1A4, CTH, NARS1, OTUB2, LARS1, IARS1, ASNS, ARL14EP, PHGDH, GLIPR2, ALDH18A1, IAH1, EIF1, TRIB3, EHD1, EBF1, CARS1, EPRS1, AARS1, PPP3CA, HAX1, HSPA9, CELF4, SLC7A5

Column: iovs-60-07-32_file_S3.xlsx-SigDE_Cone2_LHX4GFP-latefoetal
Caption: to the genes obtained in the analysis from this paper and are detailed in **Supplementary Files S3**  Click here for additional data file
Genes (6): IARS1, SLC7A5, SLC1A4, EPRS1, AARS1, OTUB2

Column: iovs-60-07-32_file_S3.xlsx-SigDE_Comp_GFP_vsGFP-_LHX4GFP-human_gene_ortholog
Caption: to the genes obtained in the analysis from this paper and are detailed in **Supplementary Files S3**  Click here for additional data file
Genes (818): CCL27, CHRNB4, SPOCK2, APP, PSAP, CMTR1, MPDU1, PGS1, DYNC2LI1, OTX2, RGR, PIGT, ELOVL2, TRPS1, KDM5A, ATXN2L, TMEM176A, SHISA2, NDFIP2, LCORL, TXNIP, GIGYF1, WSB1, ZNF579, UQCC3, PIGP, DDIT3, RBM5, GPR180, ADIPOR1, SMARCD2, IP6K2, HAUS7, BAZ2A, SLITRK6, SRSF5, YPEL5, ATP13A2, WBP2, CNGB3, FYCO1, SIAH2, CERS4, CCDC107, CLSTN1, HDAC5, PRXL2B, AKAP8L, PCLO, ABTB1, DNPEP, EZH2, CNTN1, SAFB, RTN3, FBRSL1, TM2D2, MAPRE3, CARD19, TTC19, CROCC, NAP1L1, NDUFB5, AIPL1, ZFR, DLL3, ST13, FBXL6, RET, SHISA4, PDC, GNPDA2, CD59, ZNF385B, KCND3, TRAFD1, SLC38A3, ATP6AP2, MKRN1, LIMCH1, MAP1LC3A, GDI1, ARID5B, WSCD1, NRL, CNPPD1, CLCN3, TCERG1L, PINK1, NDUFV3, CADM3, RORA, UBE2B, CAMK1G, UNC45A, DDIT4, NDRG1, SARAF, CXXC4, PIAS3, USP19, GFRA1, GHITM, SMPD1, SERINC3, LGALSL, FRYL, RTKN2, NTM, FMNL2, ATF4, UNC80, SRRM4, HEXA, MBD6, COG1, EML5, ERGIC3, GAA, EEF2, CADM2, TRAK2, KLHL24, GNAI3, MMD, ATG13, CHRNA3, SOD2, TIA1, ZNF226, ZNF536, UFSP2, RCOR2, ACLY, TXNDC15, FGD4, H1-2, CDK2AP2, TOB2, NPEPPS, SAMSN1, GLT8D1, BFAR, CLTB, CCDC28B, SERINC1, DENND6B, CEP290, PACSIN1, ATRAID, TRHDE, MXRA8, BAZ2B, TRIB2, KCNAB1, LUC7L, TMEM200C, MAP1LC3B2, DAPK3, WAC, SLC24A5, TIGD2, ACAD10, TBC1D17, FAM204A, CPLX3, BTG1, TECPR1, CCPG1, MED27, KDM6B, NKTR, RD3, PJA2, DALRD3, IMPG2, DCDC2, VPS37B, PCP4, AGPAT3, DYNC1LI1, MAGED1, DCTN1, NAAA, PAQR4, APOE, ARHGAP31, ARID4B, PCMTD2, LUC7L3, SLC17A6, CCNG2, ATP6AP1, NAB1, DDX17, ACRBP, DDB1, PDE6C, TAFA2, TRIP12, UBXN4, TECR, NCKAP5, BIRC2, CACNA2D4, KLF4, DLC1, SNRNP70, COL16A1, PLPPR2, SRSF1, SATB1, RAB14, IGSF11, SAMD11, CLDN34, FTH1, SLC25A33, CBFA2T2, ALG2, CCDC47, ANAPC16, UBXN6, RING1, RPL35, ANKRD33B, ACKR1, NPDC1, DUSP5, RGL2, TAMALIN, TMEM243, PNRC1, NISCH, STX3, SSBP3, KMT2E, ZBTB20, WDR45, MEF2D, TET3, GDAP1L1, ATP6V0B, HYPK, ARL15, SLC22A17, THOC2, BLCAP, LMO4, HSPE1-MOB4, CIRBP, GLCCI1, PDK2, INSM1, MXI1, RHOBTB1, PSMC2, SLC38A1, DTX3, RABEPK, FAM9B, SCG3, ASAH1, JAM2, HSPA4L, DYNLL2, PURA, NCSTN, KANK1, NTN3, ASCC1, ST6GALNAC5, TRAPPC2L, GABARAP, MADD, BTBD17, REEP6, TTC8, VPS37A, GLO1, GOLIM4, CITED2, ZFTRAF1, NLK, H2AC25, CD81, SLTM, CTSA, TMEM9, RBP3, ANTKMT, GRM4, EXOC7, RYR2, RIPPLY3, PDCD4, ZSCAN26, ACAA1, EIF4A2, SEZ6, MAK, ANO5, RCAN1, TSPAN7, TTYH2, PHF21B, MAGI2, AMFR, SQSTM1, ADK, DNM1, FBXW9, TMEM59, GABRB3, ANK3, KLC3, PNISR, KIF19, MDGA1, UBL3, ATP6V0D1, PARVB, NBR1, KLHL5, CLN6, PEG3, GTPBP2, UBB, MICU1, CTSB, ACBD6, PID1, FAHD2A, PDLIM7, RRAGD, RUNX2, ATP1B2, ADD3, NEUROD1, FAM8A1, LEMD2, CDC42EP3, PLEKHA5, NADK2, GCLM, FAM53B, ERCC3, VCP, RPRM, CFAP251, MMD2, YIF1A, CLASP2, SOCS3, HP1BP3, UNCX, CD63, QSOX1, GNAT2, RRP1, KLF10, DMXL2, KCNE5, TMEM147, CCNL1, RGL3, GPX4, TSPAN31, LPCAT1, RXRG, ALDH3A2, P3H3, EPHA8, ABHD17A, PCDH15, SLC6A6, MXD4, PIP5K1A, STX5, TPD52, WDTC1, MAU2, MAB21L1, PJA1, PCP2, INTS10, CERKL, CIRSR, DNAI1, NSF, SNAP25, VAMP2, RNF220, KRIT1, MAT2A, FBXL20, ROGDI, INTU, CRAMP1, AIG1, RBM24, CHGB, APBB1, GNB3, PNN, PPOX, SON, AKAP9, SPOP, PODXL2, STK25, AK8, TSHZ2, LDHA, ACVR2B, RREB1, RBFOX1, SYP, MSI1, ZNF385A, FAM114A2, RCHY1, PRKAB1, PAIP1, CAMK2B, PHF1, CELF3, GABARAPL2, TOX3, ATP1A3, SLC48A1, CCDC136, IFT20, CHGA, IGSF9, ATP6V1B2, MGST3, NRSN1, TMEM158, PROM1, TXNDC5, LMBR1L, BTG2, SSBP2, RAX, CNRIP1, CFAP68, RBBP6, HSD17B8, SERINC5, TNRC6A, NDFIP1, ZNF428, TMEM215, RTN4RL1, TIMM50, CHD7, CACNA1H, USE1, OXA1L, RPS27, GNGT2, GSK3B, PPM1H, NREP, TMX1, NXNL2, SV2B, HAP1, RBM39, KANSL1L, ZMYM5, QSER1, KDM5B, ZFAND6, SEMA3F, LY6E, HSBP1L1, TRAPPC6A, ZDHHC16, OGT, ZRANB1, TMA7, BSDC1, IMPDH1, SESN2, ARID3B, RAB3D, SEC62, CPLX2, C1QL3, KLHDC8B, SMIM14, RELN, GRINA, CHCHD10, LRRC4, GDPD5, MCC, TCN2, HAGH, JUND, MAP2, DST, TMEM50A, TSC1, ATXN7L3B, VEZF1, HBP1, GPR162, YPEL3, RNASEL, PTPRS, PRNP, KCNC1, CRTAC1, PIGK, SGIP1, JUN, PGM1, PTBP2, CCNL2, TNRC6B, ING4, C12orf57, APLP2, CCNT2, TRA2A, ENC1, MTMR6, TRRAP, PPEF2, BCL2L1, MARF1, NRTN, MRPS35, ACOX1, BTBD9, CSAD, DCAF8, YIPF3, CALCOCO1, DUSP8, ZNF365, DBN1, MATR3, NECAP1, NUMBL, CHIC2, FFAR4, NRIP1, HSPA12A, AMOTL2, RPL27, YIPF4, PDCD7, OSBPL2, GNGT1, TP53I11, UNC119, DNAJC12, GPM6A, RAB24, DIPK1A, SLC27A3, KCTD10, TMEM145, TMEM230, AMER2, OSER1, DMD, TTC3, SPSB2, SUPT4H1, LRP11, RUNDC3A, AGO4, UBN2, CALD1, MRPL4, MRPL49, PREX2, CABP1, LTAP1, LRPAP1, NPEPL1, ORMDL3, TMED4, OS9, CCS, SESN1, DGKD, B4GALT4, IGSF21, CBR1, TMEM176B, PIAS1, PPM1D, CCDC126, BTRC, PLCD1, SPPL2B, THSD7A, RPGRIP1, CBX6, LENG8, TCP11L2, LHX3, AFF4, RBP4, CTSF, PLEKHB1, L3HYPDH, CLK4, POP5, MIMS2, CUL4A, AMPD2, C5orf34, IER3, DACH1, ECE1, ATRX, SLC1A2, ZFP36L2, DUSP26, SLC2A8, PTOV1, CSRNP3, PPP1CC, ISL2, IRX5, CHKB, DPYSL3, ONECUT2, DDAH2, UROD, SDHA, CRX, SPINT1, MT-CO1, CLK1, DDRGK1, GNPTG, KLHL1, DNAJC7, ZC3H14, NEUROD4, FIBP, NDRG3, GTF2IRD1, EGFLAM, PPFIA2, LMAN2L, ARGLU1, LINGO3, ABCA4, SLC19A1, MFAP4, PNCK, PCBP3, HIGD2A, BCAT1, RNF11, IRX6, INPP5K, TMEM132E, AHCYL2, DDX5, NKIRAS2, PNPLA3, STRA6, BNIP3L, CHCHD5, GPATCH8, KDM4A, GLMP, NBEA, UPF3B, THRB, LGMN, POLB, N4BP2L2, ABHD14B, GALT, SMPD2, SPCS2, ZNF444, TULP1, GOLM2, CDKN1C, LHX4, GSE1, PLD3, CDHR1, ADRB1, IVD, TPR, ARAF, CLPTM1, SVIP, KTN1, PARD6B, PCYT2, BEND5, PHIP, CLMB, BBS4, MEIS2, ATP6V1A, RHPN1, IP6K1, LAPTM4B, CUEDC1, BIN1, TLE1, RABAC1, SHROOM2, ANKRD12, LRTM2, TVP23C, WDR6, RASA2, LDB2, SATB2, OTOP3, SCP2, GLRX, TONSL, SNRK, RASSF8, UBAP1L, COG7, NAPA, EBPL, PRTG, SNX10, ZNF787, ATP6V0A1, RBM4B, PHF23, CACFD1, NIPBL, HARBI1, TMCC3, ENHO, TCF12, TTC14, MAF1, PPP1R10, ITFG2, ELAVL2, MTHFR, STAM, CTBP2, GALNT13, PCBP4, NFIB, ELOVL4, FZD2, CNGA3, ROBO2, EIF2S3B, PIK3R1, HCN1, RRAGA, MTFR1L, PGC, CHMP2A, PLXNB2, CCNDBP1, H3-3B, LYPLA1, LURAP1L, ENO2, WSCD2, FBXO9, VPS50, GPI, KIAA1191, TP53INP2, ACADVL, PIK3IP1, PHPT1, UBALD2, LRP1B, AP3B2, ITCH, ABCG1, EFNB1, PODXL, LYPD1, ZDHHC2, RSRP1, HIVEP2, SIRT2, EPHA5, REM2, UBXN1, GAMT, NCBP3, FHOD3, MBNL2, TPRG1L, NDUFA6, FABP7, RNF167, KMT2D, MAP1B, RASGEF1B, NEDD4, EPB41L5, SAT2, STK40, SDF2, PRDM1, RSRC2, DOC2B

Column: iovs-60-07-32_file_S3.xlsx-SigDE_Comp_GFP_vsGFP-_LHX4GFP-earlyvlate
Caption: to the genes obtained in the analysis from this paper and are detailed in **Supplementary Files S3**  Click here for additional data file
Genes (14): COL16A1, MFAP4, ZFP36L2, FMNL2, PHF23, DDIT4, PEG3, DLL3, CPLX2, HSPA12A, AMER2, MXRA8, NNAT, LMO4

Column: iovs-60-07-32_file_S3.xlsx-SigDE_Comp_GFP_vsGFP-_LHX4GFP-latefoetal
Caption: to the genes obtained in the analysis from this paper and are detailed in **Supplementary Files S3**  Click here for additional data file
Genes (211): EML5, SLC6A6, GSE1, IMPG2, IMPDH1, PCLO, LPCAT1, PCBP3, ISL2, DENND6B, NXNL2, AKAP9, HCN1, CELF3, CNGB3, BAZ2A, CACFD1, HDAC5, KLHDC8B, UBAP1L, ENO2, RCAN1, IGSF21, CMTR1, CHGA, PROM1, RD3, LAPTM4B, AK8, GNGT2, AIPL1, MCC, DOC2B, ABCG1, IGSF11, CHRNB4, WSCD1, ROBO2, TTC3, MAP2, WDTC1, SYS1, RPGRIP1, SHROOM2, SEZ6, SLC38A3, SRRM4, ATP1B2, NTM, ABCA4, MTHFR, NECAP1, DST, DPYSL3, PTMS, NCKAP5, GNB3, CRX, SLC1A2, TTC8, AMPD2, IGSF9, HIVEP2, PINK1, ELOVL2, USP19, ATP13A2, SLITRK6, LINGO3, PCBP4, DCTN1, EGFLAM, WBP2, PPP1R10, UNC119, TSPAN7, MAPRE3, UBXN6, PCMTD2, FHOD3, CLTB, PLEKHA5, CHRNA3, PODXL, NRTN, PAQR4, ATP6V0A1, DCAF8, CUEDC1, LMO4, MADD, RXRG, NDRG3, LHX3, NSF, ZRANB1, TRAK2, PARVB, PLEKHB1, RHPN1, BIN1, PPFIA2, PNCK, RAX, FBXO9, JAM2, CHCHD10, AGPAT3, VPS37A, NDFIP1, NPEPPS, NECTIN1, DTX3, GALNT13, ELOVL4, TLE1, TBC1D24, LYPLA1, TPD52, MEF2D, CNTN1, DNM1, PACSIN1, INPP5K, EPB41L5, GNAT2, BCL2L1, GABRB3, CADM2, DDB1, GPR180, NAPA, NEDD4, MMD2, TECPR1, SGIP1, PARD6B, SCG3, RTN4RL1, ADD3, SNAP25, TOB2, CLSTN1, CUL4A, RGL2, HAGH, DGKD, STRA6, DUSP5, DUSP8, ROGDI, BBS4, SEMA3F, RRAGD, NPEPL1, PRTG, THSD7A, MAK, DUSP26, GDI1, KANK1, RAB14, BTRC, RBP3, ZDHHC2, ATP6V1B2, DMXL2, FBRSL1, CHGB, ARID3B, PIAS3, SLC38A1, MAP1B, NPDC1, SV2B, FYCO1, STX3, RNF11, ATP1A3, ATRX, PDE6C, VCP, THRB, RHOBTB1, CLCN3, CACNA1H, RORA, SYP, ATXN7L3B, CDHR1, ATP6AP1, EPHA8, NISCH, LGALSL, GDPD5, NBR1, KDM5B, CACNA2D4, ATP6V1A, LGMN, ACLY, DMD, MTMR6, PODXL2, CNGA3, RBP4, GRINA, CLASP2, CERKL, TCN2, CTBP2

Column: iovs-60-07-32_file_S4.xlsx-Cone2ComparisonsWelby2016-Unnamed_0
Caption: ****  Click here for additional data file
Genes (9): IARS1, EPRS1, ISLR2, OTUB2, SLC7A5, SLC1A4, CEBPB, AARS1, CTH

Column: iovs-60-07-32_file_S4.xlsx-E14p5LHX4GFPvWelby2016BothGenes-Unnamed_0
Caption: ****  Click here for additional data file
Genes (130): SNAP25, MMD2, LAPTM4B, LMO4, UBAP1L, SLC6A6, UBXN6, CLSTN1, LPCAT1, SYP, TPD52, DUSP26, RXRG, ELOVL2, CNGA3, THRB, PACSIN1, RD3, NISCH, AGPAT3, GNGT2, MAP1B, CHGA, CRX, SLC38A3, ISL2, PAQR4, THSD7A, WDTC1, PARD6B, PLEKHB1, SEMA3F, DST, PPFIA2, DPYSL3, TSPAN7, HCN1, TTC3, WSCD1, NPDC1, BBS4, IMPDH1, SCG3, CACNA1H, PLEKHA5, EPB41L5, AIPL1, PARVB, ELOVL4, RCAN1, GRINA, LHX3, AMPD2, FBRSL1, NTM, CLTB, DUSP5, PCLO, ENO2, GPR180, CHGB, SLC38A1, RPGRIP1, SEZ6, SV2B, RHOBTB1, RORA, SRRM4, CHRNA3, GNAT2, GSE1, MAP2, NCKAP5, CNGB3, BTRC, TTC8, CACNA2D4, NDRG3, SGIP1, CADM2, EGFLAM, SLC1A2, ZDHHC2, JAM2, STX3, BCL2L1, GDPD5, DUSP8, CHCHD10, TCN2, DOC2B, ACLY, TECPR1, RBP4, NSF, ATP1A3, ABCG1, GNB3, FHOD3, MAK, IGSF21, UNC119, PNCK, AKAP9, MEF2D, LINGO3, PDE6C, BIN1, TRAK2, PROM1, CNTN1, PCBP4, RNF11, ROBO2, MADD, ABCA4, CHRNB4, RTN4RL1, CUEDC1, RBP3, DMD, EML5, CLCN3, IMPG2, MCC, CDHR1, PCBP3, SLITRK6, DNM1, LGALSL

Column: iovs-60-07-32_file_S4.xlsx-E14_5LHX4GFPvsWelby2016Early-Unnamed_0
Caption: ****  Click here for additional data file
Genes (38): NUDT14, PDC, CPLX2, RREB1, RASSF8, CLMB, PRNP, NEUROD1, MEIS2, KLF10, UNC80, CERS4, GRM4, AMER2, BAZ2B, TPRG1L, HYPK, C1QL3, CCDC126, VPS37B, RABEPK, APOE, TULP1, TP53INP2, BPTF, TET3, TRHDE, HSBP1L1, COL16A1, NLK, KMT2D, PNPLA3, TIGD2, ZNF385A, CLN6, CAMK2B, USP34, UBL3

Column: iovs-60-07-32_file_S4.xlsx-E14_5LHX4GFPvWelby2016LateGenes-Unnamed_0
Caption: ****  Click here for additional data file
Genes (82): ADD3, GPSM1, ATP13A2, GALNT13, DENND6B, PODXL, ATP6V1A, NEDD4, VPS37A, BAZ2A, PCMTD2, PODXL2, DGKD, NAPA, PINK1, CACFD1, TOB2, HAGH, LGMN, PTMS, MAPRE3, SYS1, STRA6, NPEPL1, PPP1R10, NXNL2, GABRB3, ARID3B, CERKL, ZRANB1, MTHFR, INPP5K, PIAS3, CMTR1, ATXN7L3B, HIVEP2, USP19, KDM5B, RRAGD, ATP6V1B2, ATRX, MTMR6, IGSF11, RHPN1, CTBP2, TBC1D24, SHROOM2, IGSF9, NECAP1, TLE1, PRTG, ATP6V0A1, KANK1, VCP, RAB14, KLHDC8B, DCTN1, NDFIP1, ATP6AP1, NPEPPS, HDAC5, FBXO9, FYCO1, NRTN, WBP2, CLASP2, LYPLA1, ATP1B2, EPHA8, AK8, CUL4A, NBR1, ROGDI, DMXL2, RAX, CELF3, GDI1, DCAF8, DDB1, RGL2, DTX3, NECTIN1

Column: iovs-60-07-32_file_S4.xlsx-E14_5LHX4GFPvsWelbyEarlyvsLate-Unnamed_0
Caption: ****  Click here for additional data file
Genes (10): ZFP36L2, PODXL, CPLX2, MFAP4, PCP4, RHOBTB1, AMER2, DLL3, RAB3IP, NNAT
